Paper: PMC12807355
Gene lists read by software from the paper's tables and supplementary files (Rummagene). Names were converted to human gene symbols, whatever the organism studied; row order is not kept.

Column: ab5c01086.nxml-2-gene_name
Genes (10): CAPN1, DIAPH1, HGF, ITGA4, LIMK1, MMP9, PAK4, PIK3CA, PLD1, PTK2B
